Paper: PMC12583823
Gene lists read by software from the paper's tables and supplementary files (Rummagene). Names were converted to human gene symbols, whatever the organism studied; row order is not kept.

Column: fcell-13-1694257.nxml-TABLE_1-Target_genes
Genes (8): BTG2, MLH1, MYCN, PTEN, RNF43, SOCS4, STAT3, TIMP2
